Gene lists read by software from the paper's tables and supplementary files (Rummagene). Names were converted to human gene symbols, whatever the organism studied; row order is not kept.

Genes (1951): ABCA7, ABCG1, ABHD16B, ABHD17A, ABHD3, ABHD6, ABI3, ABRACL, ABT1, ABTB1, ACAP1, ACCS, ACIN1, ACKR5, ACP2, ACP5, ACSF3, ACTMAP, ADA2, ADAM19, ADAM28, ADAM8, ADAP2, ADAR, ADCK5, ADCY7, ADGRE1, ADGRE2, ADGRE5, ADGRG5, ADM5, ADPGK, ADPRH, ADRA1B, AFAP1L2, AGAP6, AGO4, AGTRAP, AIF1, AIF1L, AIM2, AIPL1, AKAP10, AKAP8, AKIRIN2, AKNA, AKR1A1, ALDH16A1, ALG6, ALOX5, ALPK1, AMDHD2, AMIGO3, ANAPC4, ANGEL1, ANKDD1A, ANKLE1, ANKRD10, ANKRD13A, ANKRD13D, ANKRD49, ANKZF1, ANP32A, ANXA2R, AOAH, AP1B1, AP2A2, AP4B1, AP5Z1, APBA3, APBB1IP, APH1A, APLNR, APOBEC3A, APOBEC3B, APOBEC3C, APOBEC3D, APOBEC3F, APOBEC3G, APOBR, APOL1, APOL3, AQP10, ARAP1, ARFRP1, ARHGAP15, ARHGAP17, ARHGAP25, ARHGAP27, ARHGAP30, ARHGAP45, ARHGAP8, ARHGAP9, ARHGDIB, ARHGEF1, ARHGEF18, ARHGEF40, ARID1A, ARID3A, ARL11, ARL4C, ARMC7, ARMH1, ARPC1B, ARPC2, ARPC3, ARPC4, ARPC5, ARRB2, ARRDC1, ARSA, ART4, ASTL, ATAD3B, ATF6B, ATG16L2, ATM, ATOSB, ATP13A1, ATP2A3, ATP6V0B, AUP1, AZU1, B2M, B4GALT3, B9D2, BACC1, BACH2, BAK1, BANK1, BANP, BATF, BATF2, BATF3, BAX, BAZ1A, BAZ2A, BCDIN3D, BCL2A1, BCL2L11, BCL2L12, BCL3, BFSP2, BIN2, BIRC3, BLK, BLNK, BLOC1S3, BLOC1S4, BLVRA, BLVRB, BMF, BORCS6, BRMS1, BST2, BTG1, BTLA, BTN2A1, BTN2A2, BTN3A1, BTN3A2, BTN3A3, BUB3, C11orf21, C14orf119, C14orf93, C16orf54, C17orf67, C19orf38, C1QA, C1QB, C1QC, C1orf162, C1orf174, C2, C2CD2, C3AR1, C3orf62, C5AR2, C6orf47, C6orf62, C8orf58, CABP4, CABP5, CACNA2D4, CALHM6, CAPN10, CAPN15, CAPZA1, CARD11, CARD16, CARD6, CARD8, CARD9, CARMIL2, CARS2, CASP1, CASP10, CASP2, CASP3, CASP4, CASP8, CBFA2T3, CBX4, CCAR2, CCDC137, CCDC159, CCDC32, CCDC61, CCDC88B, CCDC88C, CCDC97, CCL24, CCM2L, CCND3, CCNJ, CCR1, CCR2, CCR4, CCR5, CCR6, CCR7, CCR9, CCRL2, CCS, CD101, CD14, CD160, CD163, CD163L1, CD180, CD19, CD1B, CD1C, CD1D, CD2, CD200R1, CD22, CD244, CD247, CD27, CD28, CD2BP2, CD300A, CD300C, CD300E, CD300LF, CD320, CD33, CD37, CD38, CD3D, CD3E, CD3G, CD4, CD48, CD5, CD52, CD53, CD5L, CD6, CD68, CD69, CD7, CD72, CD74, CD79A, CD79B, CD84, CD86, CD8A, CD8B, CD96, CDC37, CDC42SE1, CDC42SE2, CDC7, CDCP2, CDK10, CDK11A, CDK11B, CDK3, CDK5RAP1, CDK5RAP3, CDK9, CEACAM21, CEACAM3, CEACAM4, CEACAM8, CEBPE, CENATAC, CEP128, CEP131, CEP135, CEP250, CEPT1, CERKL, CETP, CFAP91, CGAS, CHAC2, CHCHD7, CHD1L, CHFR, CHID1, CHKB, CHMP6, CHMP7, CHPF2, CHRM4, CHST11, CHST12, CHST15, CHST2, CHTF8, CIB1, CIDEB, CIITA, CIMAP1B, CITED4, CKLF, CLASRP, CLCN7, CLEC12A, CLEC17A, CLEC1B, CLEC2B, CLEC2D, CLEC4A, CLEC4E, CLEC4F, CLEC7A, CLK2, CLK3, CLMB, CLN6, CLP1, CLPTM1L, CMC1, CMKLR1, CMTM7, CMTR2, CNDP2, CNEP1R1, CNN2, CNOT11, CNOT6L, CNOT9, CNPY3, CNR2, CNTRL, COG4, COLGALT1, COMMD5, COPS7B, CORO1A, CORO1B, CORO7, COTL1, CPLX3, CPNE1, CPVL, CR1, CR2, CRABP1, CREG1, CRHBP, CRIPTO, CRLF3, CROCC2, CRTC2, CRYBB1, CRYGS, CSF1R, CSF2RB, CSF3R, CSK, CSNK1D, CSNK1G2, CSTF2T, CTBS, CTC1, CTDP1, CTLA4, CTNNBL1, CTSC, CTSD, CTSS, CTSW, CTSZ, CUL9, CWF19L1, CXCL1, CXCL12, CXCL13, CXCL16, CXCL6, CXCR4, CXCR5, CXCR6, CYB561D2, CYB5R4, CYBA, CYBC1, CYLD, CYP26C1, CYRIA, CYRIB, CYTH1, CYTH4, CYTIP, DAPP1, DAXX, DAZAP1, DAZAP2, DBNL, DBR1, DCAF15, DCK, DCLRE1C, DCP2, DCPS, DDIAS, DDOST, DDX11, DDX23, DDX28, DDX39A, DDX39B, DDX5, DDX60L, DEDD2, DEF6, DEFA4, DELE1, DENND1C, DENND2D, DENND3, DENND4B, DEPDC5, DERL1, DERL2, DERL3, DEXI, DFFB, DGKA, DHX16, DHX34, DHX58, DLL1, DNAH1, DNASE1L3, DNMT3A, DOCK10, DOCK2, DOCK5, DOCK8, DOK1, DOK2, DOK3, DPAGT1, DPEP2, DPP7, DPP9, DRAM2, DRG2, DSN1, DTX1, DTX3L, DUS1L, DUS2, DUSP28, DUSP6, DYSF, DYTN, E2F2, E2F3, E2F4, EAF2, EDEM1, EDEM2, EFCC1, EFHD2, EFTUD2, EGFL7, EGLN2, EHBP1L1, EHD1, EHMT1, EIF1AD, ELANE, EMB, EMID1, EML3, EML4, ENGASE, ENTPD4, ENTR1, EOMES, EPB42, EPHA8, EPHB4, EPSTI1, ERAP2, ERCC5, ERG, ERICH1, ERMARD, ERP29, ETS1, ETS2, EVA1A, EVA1B, EVI2B, EVL, EWSR1, EXO5, EXOC3L1, EXOSC1, EXOSC8, F2R, FAAP100, FAM110A, FAM110B, FAM111A, FAM117A, FAM153A, FAM174C, FAM193B, FAM43A, FAM78A, FANCD2, FANCF, FASLG, FASTK, FASTKD3, FBRS, FBRSL1, FBXO10, FBXO46, FBXO48, FBXO6, FBXW2, FCER1G, FCGR2B, FCGR3A, FCGRT, FCHO1, FCHSD1, FCMR, FCN1, FCRL1, FCRL2, FCRL3, FCRL4, FCRL5, FCRL6, FCRLA, FCRLB, FDXACB1, FERMT3, FES, FGD2, FGD3, FGD5, FGF20, FGR, FHOD1, FKBP11, FKBP15, FLAD1, FLI1, FLOT2, FLT4, FLVCR2, FLYWCH2, FMNL1, FPR3, FRAT1, FRAT2, FRMD4A, FRMD4B, FRMD8, FTL, FUCA1, FUS, FUT7, FXYD5, FYB1, FYRD1, FZD8, GAA, GABPB1, GABRR2, GAK, GALK1, GALNTL6, GALT, GAPT, GATAD2A, GBP4, GBP5, GCA, GCLC, GCM1, GDF3, GDPD5, GEMIN7, GEN1, GFI1, GFI1B, GFRA2, GGA2, GGA3, GHDC, GIMAP1, GIMAP2, GIMAP4, GIMAP5, GIMAP6, GIMAP7, GIMAP8, GIPC2, GIT2, GLI4, GMEB1, GMFG, GMIP, GMPPA, GMPPB, GNAI2, GNB1L, GNB2, GNGT2, GP1BA, GP5, GP9, GPATCH3, GPCPD1, GPR132, GPR141, GPR142, GPR152, GPR171, GPR18, GPR183, GPR25, GPR31, GPR55, GPR65, GPSM3, GPX1, GRAMD1A, GRAP, GRAP2, GRAPL, GRB10, GRB2, GRINA, GRK2, GRK3, GRK6, GRN, GSAP, GSDMC, GSDMD, GSTK1, GTF2B, GTF2E1, GTPBP3, GUSB, GYPA, GYPE, GZMA, GZMH, GZMK, GZMM, H1-5, H2BC12, H3C12, H4C11, HAUS3, HAUS4, HAUS8, HAVCR2, HCK, HCLS1, HCST, HDAC1, HDAC10, HDAC3, HDDC3, HEATR3, HECA, HECW2, HELQ, HELZ2, HEXD, HFE, HHEX, HK3, HLA-A, HLA-B, HLA-C, HLA-DMA, HLA-DMB, HLA-DOA, HLA-DOB, HLA-DPA1, HLA-DPB1, HLA-DQA1, HLA-DQA2, HLA-DQB1, HLA-DRA, HLA-DRB1, HLA-DRB5, HLA-E, HLA-F, HMBS, HMG20A, HMGB2, HMOX1, HNRNPH1, HOMER3, HOXA1, HPS1, HPS3, HPS6, HPSE, HS3ST3A1, HSH2D, HSPA12B, HSPBAP1, HTRA2, HVCN1, HYAL1, HYAL2, ICAM2, ICAM3, ICOS, IER5, IFFO1, IFI16, IFI27, IFI30, IFI35, IFI44, IFITM1, IFNAR2, IFNGR1, IFNGR2, IFNL1, IGFLR1, IGLL5, IGSF6, IKBKB, IKZF1, IL10, IL10RA, IL10RB, IL12RB1, IL15, IL16, IL17RA, IL18BP, IL18R1, IL18RAP, IL2, IL22RA2, IL24, IL26, IL27RA, IL2RA, IL2RB, IL32, IL34, IL4R, IL5RA, IL7R, ILF3, IMP3, IMPDH1, ING3, INO80C, INPP5D, INPP5E, INSR, INTS14, INTS15, INTS4, INTS9, IQCB1, IRAG2, IRAK3, IRAK4, IRF1, IRF2, IRF3, IRF5, IRF7, IRF8, IRF9, ISG20, IST1, ISY1, ITFG2, ITGA1, ITGA2B, ITGA4, ITGA9, ITGAD, ITGAE, ITGAL, ITGAM, ITGAX, ITGB2, ITGB7, ITK, ITSN2, JADE2, JAK1, JAK3, JAML, JCHAIN, JDP2, JTB, KANK3, KAZALD1, KAZN, KBTBD2, KBTBD8, KCNA3, KCNE1, KCNE3, KCNJ2, KCNK6, KCNMB3, KCTD5, KDM2A, KDM2B, KIAA0040, KIF17, KIF21B, KIF26A, KIR2DL3, KIR2DL4, KIR3DL1, KIR3DL2, KIR3DL3, KLF1, KLHDC4, KLHDC7B, KLHL14, KLHL17, KLHL6, KLRB1, KLRC1, KLRC3, KLRC4, KLRD1, KLRF1, KLRG1, KLRK1, KMO, KRI1, L3MBTL3, LAG3, LAIR1, LAIR2, LAMC3, LAMTOR1, LAMTOR4, LAPTM5, LAT, LAT2, LAX1, LBHD1, LCK, LCP1, LCP2, LDB2, LDLRAP1, LEF1, LEMD2, LGALS8, LGALS9, LGMN, LIG1, LILRA1, LILRA2, LILRA4, LILRA6, LILRB1, LILRB2, LILRB3, LILRB4, LILRB5, LIMD2, LIME1, LINS1, LIPA, LIPT1, LMAN1L, LMF2, LMO2, LOXL3, LPAR2, LPAR5, LPCAT1, LPXN, LRCH4, LRRC25, LRRC70, LRRK1, LRTM1, LSM6, LSM7, LSM8, LSP1, LST1, LTB, LTO1, LY6G6F, LY86, LY9, LY96, LYG1, LYL1, LYN, LYPLA2, LYRM4, LYVE1, M6PR, MACROH2A1, MAD1L1, MADCAM1, MAEA, MAFB, MAN2B1, MANBA, MAP3K1, MAP3K11, MAP3K3, MAP3K7, MAP3K8, MAP4K1, MAP4K2, MAPK14, MARCHF1, MARCHF9, MARCO, MARS2, MAT2B, MAX, MBD4, MBD6, MBOAT4, MCM5, MCOLN1, MCTP2, MCUB, MDM4, ME2, MED11, MED15, MED18, MEFV, MEI1, MEN1, MEPCE, MERTK, METTL17, METTL18, METTL23, METTL4, MFNG, MFSD1, MFSD12, MFSD2B, MGAT1, MGME1, MICAL1, MICALL2, MICB, MIER2, MIF4GD, MIIP, MIS12, MIS18BP1, MITD1, MIXL1, MKNK1, MLKL, MMP19, MMP25, MMP9, MOB1A, MOB3A, MOB3C, MOGS, MOV10, MPDU1, MPEG1, MPIG6B, MPO, MPP4, MRPL53, MS4A1, MS4A3, MS4A4A, MS4A4E, MS4A6A, MS4A7, MSH5, MSL1, MSL2, MTA2, MTERF1, MTG1, MTHFR, MTMR14, MTO1, MTRF1, MTSS1, MUS81, MUTYH, MX2, MXD3, MXD4, MYBL1, MYBL2, MYCT1, MYD88, MYDGF, MYO15B, MYO1F, MYO1G, MYO7A, MYO7B, MYO9B, MZB1, NAA40, NAA60, NAAA, NABP1, NADK, NADSYN1, NAGA, NAGK, NAGLU, NAIF1, NAIP, NAPRT, NARF, NASP, NBEAL2, NCF1, NCF4, NCK2, NCKAP1L, NCLN, NCOA3, NCOA5, NCR1, NCR3, NDOR1, NDST1, NDST2, NECAP2, NEK8, NFAM1, NFATC1, NFATC2, NFATC2IP, NFE2L3, NFKB2, NFKBIE, NFYC, NGLY1, NHLRC4, NIBAN3, NINJ1, NKD2, NKG7, NKX2-3, NLRC4, NLRC5, NLRP1, NME8, NMI, NMRK1, NMUR1, NOL8, NOL9, NOP10, NOP56, NOP9, NOS3, NOSIP, NOTCH1, NPIPB5, NPL, NPY1R, NPY5R, NR1H3, NR5A1, NRROS, NSUN5, NT5C, NT5DC4, NTN4, NUDT1, NUDT22, NUGGC, NUP210, NUP214, NUP42, NUP43, NUP50, NXF1, OAS1, OAZ1, ODF2L, OGFOD2, OGFR, OIT3, OLFML2A, OR10G2, OR13A1, OR2AJ1, OR52K1, OR52N4, OR56B1, OR5AK2, OR6N1, OR9G4, ORAI2, ORMDL1, OSBPL3, OSCAR, OSGEP, OSTF1, OTOA, OTULINL, OVCH1, OXLD1, P2RX5, P2RX6, P2RY13, P2RY6, P3H2, PADI4, PALD1, PAN3, PARP1, PARP10, PARP12, PARP14, PARP15, PARP8, PARP9, PARVG, PATL2, PAX5, PAXX, PBX2, PCDH12, PCDH17, PCED1A, PCED1B, PCF11, PCGF3, PCNX3, PCSK6, PDCD1, PDCD1LG2, PDE2A, PDE6G, PDE7A, PDLIM2, PEAK1, PEAK3, PF4, PF4V1, PFN1, PGBD2, PGGHG, PGLS, PGLYRP1, PGS1, PHETA1, PHF11, PHF12, PHYKPL, PIF1, PIGB, PIK3AP1, PIK3CD, PIK3CG, PIK3IP1, PIK3R5, PIKFYVE, PILRA, PIMREG, PIP4P1, PITPNM3, PKD2L1, PKN1, PLA2G15, PLA2G2D, PLA2G7, PLAAT4, PLAC8, PLAU, PLCB2, PLCG2, PLD4, PLEK, PLEKHA2, PLEKHF2, PLEKHG1, PLEKHG5, PLEKHO2, PLK2, PLSCR3, PLXNB2, PLXNC1, PMF1, PNKP, PNN, PNOC, PNPLA6, POC5, POGLUT1, POLA2, POLD1, POLD4, POLE, POLG, POLG2, POLM, POLR1H, POLR2G, POP5, POU2AF1, POU2F2, PPBP, PPCDC, PPIAL4G, PPM1F, PPM1M, PPM1N, PPOX, PPP1CA, PPP1R18, PPP1R35, PPP4C, PPP6R1, PPT1, PPWD1, PRAM1, PRDM1, PRDM15, PRELID1, PREX1, PRF1, PRKAB1, PRKCD, PRKCH, PRKD2, PRMT2IP, PRPF38B, PRR13, PRR14, PRR5, PRR5L, PRSS57, PRTN3, PSAP, PSD4, PSMB10, PSMB8, PSMB9, PSMD13, PSME1, PSME2, PSME3IP1, PSTPIP1, PSTPIP2, PTAFR, PTBP1, PTCRA, PTGDR, PTGER1, PTGER2, PTH1R, PTK2B, PTPN1, PTPN18, PTPN2, PTPN22, PTPN6, PTPN7, PTPRB, PTPRC, PTPRCAP, PTPRE, PTPRH, PTPRJ, PUS1, PWP2, PWWP2B, PYCARD, PYCR2, PYHIN1, QPCTL, QRICH1, QRSL1, QSOX2, QTGAL, QTRT2, R3HDM4, RAB11FIP5, RAB20, RAB24, RAB29, RAB32, RAB35, RAB39A, RAB3IL1, RAB42, RAB43, RAB44, RAB4B, RAB8A, RABEP2, RABGGTA, RAC2, RAD9A, RAG1, RAI14, RALGPS2, RAP2B, RASA2, RASAL3, RASGRP2, RASGRP4, RASIP1, RASL11B, RASSF1, RAVER1, RBCK1, RBM17, RBM22, RBM23, RBM39, RBM6, RBP5, RCC2, RCSD1, REELD1, RELB, RELT, REM2, RER1, RESF1, RETN, RETREG3, REX1BD, REXO1, RFX5, RFXANK, RGL1, RGL2, RGL4, RGS18, RGS19, RHAG, RHBDF2, RHD, RHOF, RHOG, RHOH, RHOT2, RILPL2, RIN3, RINL, RIPK3, RIPOR1, RIPOR2, RIT1, RMC1, RMDN2, RMI1, RNASE13, RNASE6, RNASEH2B, RNASEK, RNASEL, RNASET2, RNF114, RNF126, RNF135, RNF149, RNF166, RNF213, RNF31, RNF4, RNF44, RNPEP, RNPEPL1, ROBO4, RP9, RPA2, RPH3AL, RPIA, RPL27A, RPL28, RPP25, RPS19, RPS29, RPS3, RPS6KA1, RPUSD1, RSRP1, RTP4, RUBCN, RUBCNL, RUFY1, RUFY4, RUNX3, S100Z, S1PR4, SAMD11, SAMD3, SAMD7, SAMD9, SAMD9L, SAMSN1, SAP25, SART1, SBNO2, SCAMP2, SCAND1, SCARF1, SCIMP, SCLT1, SCML4, SCN11A, SCN9A, SDC3, SDF2L1, SDHAF2, SDK1, SEC16B, SEC24C, SECISBP2, SECTM1, SEL1L3, SELENOH, SELPLG, SEMA3D, SEMA3F, SEMA4A, SEMA4D, SEMA7A, SEPTIN1, SEPTIN9, SERPINB6, SERTAD2, SETDB1, SETDB2, SETX, SF1, SF3B1, SFMBT2, SGSH, SH2B2, SH2B3, SH2D1B, SH2D2A, SH2D3C, SH3BGRL3, SH3BP1, SH3BP2, SH3TC1, SHANK3, SHFL, SHISAL2A, SHKBP1, SHLD1, SHLD3, SIDT1, SIGIRR, SIGLEC1, SIGLEC10, SIGLEC11, SIGLEC12, SIGLEC14, SIGLEC15, SIGLEC7, SIGLEC8, SIGLEC9, SIPA1, SIRPB1, SIRPB2, SIRPG, SIRT6, SIRT7, SIT1, SKAP1, SKIC2, SLA, SLA2, SLAMF6, SLAMF7, SLAMF8, SLC11A1, SLC12A7, SLC12A9, SLC15A3, SLC16A6, SLC17A9, SLC19A1, SLC25A45, SLC26A11, SLC29A3, SLC2A6, SLC35H1, SLC38A10, SLC38A11, SLC40A1, SLC43A2, SLC44A2, SLC46A3, SLC49A3, SLC4A1, SLC50A1, SLC52A2, SLC5A10, SLC66A3, SLC6A6, SLC7A7, SLC8B1, SLC9A5, SLC9A8, SLC9A9, SLCO2B1, SLFN11, SLFN12, SLFN12L, SLFN13, SLFN14, SLX1A, SMAP2, SMARCD1, SMC6, SMCHD1, SMCO4, SMOC1, SNAI3, SNAP23, SNRPA, SNRPA1, SNRPB, SNTG2, SNX11, SNX17, SNX2, SNX20, SNX5, SNX8, SOAT2, SOCS1, SP100, SP110, SP140, SP140L, SPAG4, SPATA13, SPCS3, SPG11, SPI1, SPIB, SPIC, SPNS1, SPNS3, SPSB4, SPTA1, SPTLC2, SRMS, SRRM2, SRSF2, SRSF6, SRSF7, SRSF9, SSH2, SSR2, SSTR2, ST6GAL1, ST6GALNAC4, ST8SIA4, STAB1, STAB2, STAP1, STARD3, STAT2, STAT4, STAT6, STIM2, STING1, STK10, STK17A, STK17B, STK4, STRADA, STRIP1, STRN4, STX10, STX4, STXBP2, SULT1A1, SULT1A4, SUSD1, SUSD3, SUSD6, SWAP70, SWSAP1, SYK, SYTL1, SYTL3, SYVN1, TACC3, TAF10, TAF11, TAF1C, TAF8, TAGAP, TAGLN2, TAL1, TANGO2, TAP1, TAP2, TAPBP, TAPBPL, TARM1, TAS1R3, TAS2R40, TBC1D10C, TBC1D22A, TBC1D9, TBCC, TBX21, TBXAS1, TCF21, TCF3, TCF7, TCIRG1, TCL1A, TCL1B, TCN2, TECPR1, TEFM, TELO2, TENT2, TENT5C, TEP1, TEPSIN, TERT, TET2, TFEB, TFEC, TGFB1, TGIF2, THEMIS, THEMIS2, THOC6, TIA1, TIFAB, TIGD1, TIGIT, TIMD4, TIMELESS, TINF2, TIPE1, TIPE2, TLE3, TLNRD1, TLR1, TLR10, TLR2, TLR4, TLR6, TLR9, TLX1, TM4SF18, TMC6, TMC8, TMCO6, TMEM102, TMEM106A, TMEM106C, TMEM131L, TMEM150B, TMEM156, TMEM175, TMEM218, TMEM243, TMEM259, TMEM26, TMEM268, TMEM273, TMEM44, TMEM60, TMEM71, TMEM86B, TMEM91, TMIGD2, TMPO, TMPRSS9, TMUB2, TNFAIP1, TNFAIP2, TNFAIP8, TNFRSF10A, TNFRSF13B, TNFRSF13C, TNFRSF14, TNFRSF17, TNFRSF1B, TNFRSF4, TNFRSF6B, TNFRSF9, TNFSF8, TOE1, TONSL, TOP3B, TOR2A, TOR3A, TOR4A, TP53I13, TP53INP1, TPK1, TPP1, TRA2A, TRABD, TRADD, TRAF2, TRAF3IP3, TRAF5, TRAPPC1, TRAPPC10, TRAPPC14, TRAPPC3L, TRAPPC6A, TRAT1, TREML2, TREML4, TREX1, TRIB2, TRIM14, TRIM21, TRIM22, TRIM25, TRIM27, TRIM34, TRIM38, TRIM5, TRIM65, TRIR, TRMO, TRMT1, TRMT2A, TRPC4AP, TRPM2, TRPV2, TSEN54, TSPAN32, TSPO2, TTC13, TTC24, TTC31, TTYH3, TUBB1, TWF2, TXK, TXNDC11, TXNDC5, TYK2, TYMP, TYROBP, U2AF1L4, U2AF2, UAP1L1, UBA52, UBA7, UBASH3A, UBASH3B, UBD, UBE2J1, UBE2L6, UBN1, UBXN11, UCP2, UNC119, UNC13D, UNC93B1, UNK, URM1, USF1, USP15, USP3, USPL1, UTP3, VAC14, VAMP8, VASP, VAV1, VCAM1, VCPIP1, VCPKMT, VENTX, VHL, VMA12, VMO1, VOPP1, VPREB3, VPS16, VPS28, VPS37B, VSIR, VSTM1, WASHC4, WDFY4, WDR37, WDR55, WDR5B, WDR77, WDR81, WDR86, WIPF1, WNT9B, WRAP53, WRAP73, WSB1, WT1, XAF1, XBP1, XCL1, XCL2, XCR1, XKR6, XKR8, XPO6, XRCC3, YDJC, YIF1B, YJU2B, YPEL3, ZAP70, ZBED5, ZBP1, ZBTB1, ZBTB14, ZBTB17, ZBTB34, ZBTB39, ZBTB40, ZBTB46, ZBTB48, ZBTB49, ZC3H12D, ZC3H3, ZC3HAV1, ZC3HC1, ZDHHC18, ZDHHC24, ZFPM1, ZGPAT, ZGRF1, ZKSCAN4, ZMIZ1, ZMIZ2, ZMYM6, ZMYND15, ZNF101, ZNF107, ZNF121, ZNF124, ZNF160, ZNF169, ZNF18, ZNF200, ZNF202, ZNF211, ZNF212, ZNF215, ZNF217, ZNF230, ZNF234, ZNF235, ZNF257, ZNF26, ZNF263, ZNF266, ZNF267, ZNF276, ZNF284, ZNF296, ZNF317, ZNF319, ZNF335, ZNF341, ZNF354A, ZNF384, ZNF394, ZNF439, ZNF467, ZNF490, ZNF500, ZNF513, ZNF524, ZNF530, ZNF548, ZNF550, ZNF564, ZNF581, ZNF586, ZNF587B, ZNF589, ZNF600, ZNF671, ZNF687, ZNF691, ZNF700, ZNF707, ZNF746, ZNF763, ZNF775, ZNF780A, ZNF783, ZNF787, ZNF792, ZNF80, ZNF830, ZNF831, ZNF839, ZNF860, ZSCAN16, ZSWIM3, ZSWIM7
Column: 41467_2020_20087_MOESM11_ESM.xlsx-Supplementary_Data_8B-FinucaneSEG_Spleen
Caption: S-LDSC. We determined that the non-coding annotations retained the bulk of the overall signals (**8**)  Supplementary Dataset 8

Paper: PMC7721881 (part 44 of 81)
